Paper: PMC6446832
Source: Rummagene, which extracts columns of genes from supplementary tables. Genes are given as human symbols even where the study used another organism, and not in the table's order.

Column: JCB_201808014_TableS1.xlsx-Phosphoproteome-Gene_names
Caption: Table S1 (Excel)
Genes (1811): AAAS, AAK1, AAMDC, ABCC4, ABCC5, ABCF1, ABI1, ABI2, ABL1, ABL2, ABLIM1, ABRAXAS2, ABTB2, ACACA, ACAP2, ACBD5, ACBD6, ACIN1, ACLY, ACSL4, ACSS2, ACTL8, ACTN1, ACTN4, ACTR8, ADAM9, ADAR, ADCY9, ADD1, ADD3, ADNP, ADRM1, AFAP1, AFF4, AGFG1, AHCTF1, AHCYL2, AHNAK, AHSG, AIF1L, AJUBA, AKAP1, AKAP13, AKAP17A, AKT1S1, ALG3, ALKBH5, AMBRA1, AMPD2, ANAPC1, ANAPC2, ANAPC4, ANKLE2, ANKRD17, ANKRD39, ANKS1A, ANKZF1, ANLN, ANTXR1, ANXA1, AP1M1, AP3B1, APC, APEH, APIP, APPL1, ARAF, ARAP1, ARCN1, ARFGAP1, ARFGAP2, ARFGAP3, ARFGEF2, ARGLU1, ARHGAP1, ARHGAP11A, ARHGAP12, ARHGAP17, ARHGAP19, ARHGAP21, ARHGAP29, ARHGAP35, ARHGAP4, ARHGAP5, ARHGEF1, ARHGEF12, ARHGEF16, ARHGEF18, ARHGEF2, ARHGEF5, ARHGEF7, ARID1A, ARID1B, ARID2, ARID4B, ARK2N, ARL6IP4, ARL6IP6, ARPC5L, ARPP19, ARRB1, ASAP1, ASMTL, ASPM, ATAT1, ATF1, ATF7IP, ATG16L1, ATG9A, ATN1, ATP2A2, ATP2B1, ATP6V1H, ATRIP, ATRX, ATXN2, ATXN2L, ATXN7L3, AUP1, AVEN, BABAM1, BACC1, BAD, BAG1, BAG2, BAG3, BAG6, BAIAP2, BAIAP2L1, BAP1, BASP1, BAZ1A, BAZ1B, BAZ2A, BCAR1, BCAR3, BCAS3, BCKDHA, BCL2L13, BCL9L, BCLAF1, BEGAIN, BET1L, BICC1, BIN1, BLM, BLTP3A, BMS1, BNC2, BNIP2, BOD1L1, BOLA1, BOP1, BORCS5, BPTF, BRAF, BRAP, BRAT1, BRD3, BRD4, BRD7, BRD8, BRIX1, BRWD1, BSG, BTAF1, BUB1, BUB1B, BUD13, BYSL, C12orf43, C15orf40, C18orf21, C1orf35, C1orf52, C2CD5, C9orf40, C9orf78, CAAP1, CAD, CALD1, CAMK1D, CAMK2G, CAMSAP1, CAMSAP2, CAMSAP3, CANX, CAP1, CAPG, CARHSP1, CARMIL1, CARS1, CASC3, CASKIN2, CASP2, CAST, CAVIN1, CAVIN2, CBFB, CBL, CBLL1, CBX3, CBX5, CBX8, CC2D1A, CCAR1, CCDC102A, CCDC124, CCDC43, CCDC6, CCDC86, CCDC88A, CCDC93, CCNH, CCNK, CCNL1, CCNL2, CD2AP, CD2BP2, CD44, CD83, CDC16, CDC23, CDC26, CDC27, CDC42EP1, CDC42EP4, CDC5L, CDC6, CDCA2, CDCA3, CDCA5, CDCA8, CDH10, CDK1, CDK12, CDK13, CDK17, CDK18, CDK5RAP2, CDK7, CDV3, CDYL, CELF1, CENPC, CENPF, CENPN, CEP170, CEP55, CEP72, CEP85, CEPT1, CETN2, CFL1, CGGBP1, CGN, CHAF1A, CHAF1B, CHAMP1, CHCHD3, CHD1, CHD3, CHD4, CHLSN, CHMP2B, CHMP7, CHORDC1, CHTOP, CIAPIN1, CIC, CIP2A, CIT, CIZ1, CLASP1, CLASP2, CLASRP, CLCC1, CLCN7, CLINT1, CLIP1, CLK3, CLN3, CLNS1A, CLTA, CLUH, CMIP, CNNM3, CNNM4, CNOT12, COA5, COASY, COBL, COBLL1, COIL, COMMD10, COPA, COPB2, COPE, COPRS, COPS3, COPS8, COX5B, CPSF4, CPSF6, CPSF7, CREB3L2, CRK, CRTC2, CRTC3, CRYBG3, CSDE1, CSNK1E, CSNK2B, CSPP1, CSRP1, CSTF2, CTDP1, CTDSPL2, CTNNA1, CTNND1, CTPS1, CTR9, CTTN, CTTNBP2NL, CTU1, CUEDC2, CUL4B, CWC25, CWF19L2, CXADR, DAB2, DAGLB, DAP, DAXX, DBN1, DBNL, DCAF6, DCK, DCP1A, DCTN2, DCUN1D5, DDB2, DDI2, DDX1, DDX20, DDX21, DDX39B, DDX3X, DDX42, DDX50, DDX51, DDX55, DENND1A, DENND4C, DENND5B, DENR, DFFA, DGCR8, DHX16, DHX29, DHX32, DHX34, DHX57, DIAPH1, DIAPH3, DIDO1, DIP2A, DIP2B, DIS3L2, DKC1, DLG1, DLGAP4, DLGAP5, DMD, DMXL1, DNAAF2, DNAJA1, DNAJB6, DNAJC19, DNAJC2, DNAJC5, DNAJC6, DNM1L, DNMBP, DNMT1, DNPH1, DNTTIP1, DNTTIP2, DOCK5, DOCK7, DOT1L, DPF2, DPM1, DPYSL2, DSG2, DSN1, DSP, DST, DTD1, DTL, DTX3L, DUS2, DUS3L, DUT, DYNC1H1, DYNC1I2, DYNC1LI1, DYNC1LI2, EAF1, ECT2, EDC3, EDC4, EEF1AKMT2, EEF1D, EEF1G, EEF2, EEF2K, EFHD2, EFR3A, EFR3B, EGFR, EGLN1, EHBP1L1, EHD1, EHD2, EHD4, EHMT2, EIF2A, EIF2AK2, EIF2AK4, EIF2B4, EIF2B5, EIF2S2, EIF3A, EIF3B, EIF3E, EIF3F, EIF3G, EIF3J, EIF4A1, EIF4A3, EIF4B, EIF4EBP1, EIF4ENIF1, EIF4G1, EIF4G2, EIF4G3, EIF4H, EIF5, EIF5B, ELAC2, ELAVL2, ELL, ELOA, ELP1, EMD, EMG1, EML3, EML4, ENAH, ENO1, EP300, EPB41L1, EPB41L2, EPN1, EPPK1, EPRS1, EPS15, EPS15L1, EPS8L2, ERBB2, ERBIN, ERC1, ERCC5, ERCC6L, ERICH1, ESF1, ESPL1, ESYT1, ESYT2, EVI5, EVL, EXOC4, EXOC7, EXOSC1, EXOSC10, EXOSC2, EXOSC9, EYA3, EYA4, EZH2, FAM174C, FAM53B, FAM76B, FANCD2, FANCE, FARP1, FARSA, FASN, FBL, FBXO28, FBXO4, FBXW5, FCHO2, FER, FERMT2, FGD1, FHOD1, FIP1L1, FKBP15, FKBP3, FKBP5, FLAD1, FLII, FLNA, FLNB, FLVCR1, FLYWCH1, FLYWCH2, FMNL1, FMNL2, FNBP4, FNTA, FOSL1, FOSL2, FOXC1, FOXC2, FOXK1, FOXK2, FOXO3, FOXP1, FOXP2, FRYL, FTSJ1, FTSJ3, FUBP1, FUBP3, FXR1, FXR2, FYCO1, FYN, G3BP1, GAPDH, GAPVD1, GATAD2A, GATAD2B, GBF1, GCC2, GDA, GDAP1, GEMIN4, GFPT1, GIGYF2, GIT1, GLCCI1, GLG1, GMPS, GNL1, GOLGA2, GOLGA4, GOLGB1, GORASP2, GPALPP1, GPATCH8, GPBP1, GPC3, GPHN, GPI, GPKOW, GPN1, GPRC5A, GPS1, GPSM2, GRAMD1B, GRB10, GRIPAP1, GSDMD, GSE1, GSK3B, GSS, GTF2E1, GTF2F1, GTF2I, GTF3C1, GTF3C2, GTF3C3, GTF3C4, GTPBP1, GTSE1, GYS1, H1-10, H1-4, H1-5, HACD3, HADHA, HAUS6, HBS1L, HCFC1, HDAC1, HDAC2, HDAC4, HDAC6, HDAC7, HDGF, HDGFL2, HDLBP, HEATR3, HEATR5B, HEBP2, HECTD1, HELLS, HELZ, HERC1, HERC2, HINT1, HIRA, HIRIP3, HIVEP1, HMCES, HMG20A, HMGA1, HMGCS1, HMGN1, HMOX1, HNRNPA1, HNRNPA2B1, HNRNPA3, HNRNPAB, HNRNPC, HNRNPD, HNRNPDL, HNRNPH1, HNRNPH3, HNRNPK, HNRNPL, HNRNPM, HNRNPU, HNRNPUL1, HOOK1, HOOK3, HOXC10, HPS5, HSF1, HSP90AA1, HSP90AB1, HSPA1A, HSPA4, HSPB1, HSPBP1, HSPD1, HSPH1, HTATSF1, HTT, HUWE1, HYCC1, IARS1, IBTK, ICAM1, ICE1, IFIT3, IGF2BP1, IGF2BP2, IGF2R, IL1RAP, ILF3, ILRUN, INCENP, INIP, INO80B, INPP5F, INTS10, INTS9, IQGAP1, IRF2BP1, IRF2BP2, IRS2, ITPK1, ITPR3, ITPRID2, ITSN1, ITSN2, IVNS1ABP, IWS1, JADE3, JMJD1C, JPH1, JPT1, KANK1, KANK2, KANSL1, KAT7, KAT8, KCTD12, KDM1A, KDM1B, KDM2A, KDM2B, KDM3B, KDM5C, KHDRBS1, KHSRP, KIAA0930, KIAA1143, KIAA1671, KIF11, KIF13A, KIF14, KIF18B, KIF1C, KIF20A, KIF22, KIF23, KIF2A, KIFC1, KLC1, KLC2, KLC4, KLHL22, KMT2A, KMT2B, KMT2D, KNL1, KNOP1, KNTC1, KPNA2, KPNA3, KPNA4, KPNB1, KRI1, KRT17, KTI12, KTN1, LAMTOR1, LARP1, LARP4, LARP4B, LARP7, LAS1L, LASP1, LEMD2, LEMD3, LEO1, LGALSL, LIFR, LIG1, LIG3, LIMA1, LIMCH1, LIN54, LMNA, LMNB1, LMNB2, LMO7, LPP, LRBA, LRCH3, LRRFIP1, LRWD1, LSM14A, LTBR, LUC7L2, LUC7L3, LUZP1, LYAR, LYN, LYSMD1, LYSMD3, MACF1, MACIR, MACROH2A1, MAD1L1, MADD, MAGED2, MAP1S, MAP2K2, MAP3K1, MAP3K2, MAP3K20, MAP3K21, MAP4, MAP4K4, MAP7, MAP7D1, MAPRE1, MAPRE2, MAPRE3, MARCKS, MARCKSL1, MARK1, MARK2, MATK, MATR3, MAVS, MBOAT7, MCC, MCM2, MCM3, MCM4, MCM6, MCM7, MCMBP, MCPH1, MCRIP2, MDC1, MDN1, MEA1, MECP2, MECR, MED1, MED13, MED13L, MED14, MED24, MED26, MED9, MEF2A, MEF2D, MELK, MEPCE, MET, METAP2, METTL2B, METTL3, MFAP1, MGRN1, MIA3, MICAL3, MICALL1, MID1, MIDEAS, MIER1, MINK1, MIS18BP1, MISP, MITF, MKI67, MKRN2, MLF2, MLLT3, MME, MOCS2, MON1A, MON2, MORC2, MORC3, MOV10, MPHOSPH6, MPHOSPH8, MPLKIP, MPRIP, MPST, MPZL1, MRGBP, MRTFA, MRTFB, MRTO4, MSH6, MSL1, MSTO1, MTA1, MTA3, MTCL1, MTDH, MTFR2, MTMR1, MTMR12, MTMR6, MTRR, MTX3, MYADM, MYBBP1A, MYCBP2, MYH10, MYH9, MYO19, MYO1C, MYO1E, MYO5A, MYO9B, MYPN, NAA30, NAF1, NAP1L1, NAPRT, NASP, NAV1, NAV2, NBAS, NBEAL2, NBN, NCAPD2, NCAPD3, NCAPG, NCAPG2, NCAPH, NCAPH2, NCBP1, NCK1, NCKAP5L, NCOA2, NCOA3, NCOA7, NCOR1, NCOR2, NDC1, NDRG1, NECTIN2, NEDD1, NEDD4, NEDD4L, NEK9, NELFE, NEMP1, NES, NEXN, NF1, NFAT5, NFATC2IP, NFIA, NFIB, NFIC, NFKB2, NFX1, NFXL1, NGRN, NHERF1, NHERF2, NHSL1, NHSL3, NIBAN2, NIFK, NIPBL, NKAP, NKTR, NMD3, NMT1, NOB1, NOL3, NOL6, NOL7, NOL8, NOL9, NOLC1, NONO, NOP10, NOP14, NOP2, NOP56, NOP58, NOPCHAP1, NOS1AP, NOSIP, NOTCH2, NPM1, NR2C1, NR2C2, NR3C1, NRBP2, NRDC, NRF1, NSD2, NSFL1C, NSMCE3, NSUN2, NTHL1, NUCKS1, NUCLEOLIN, NUDC, NUDT22, NUDT9, NUFIP1, NUFIP2, NUMA1, NUMB, NUP107, NUP133, NUP153, NUP155, NUP160, NUP188, NUP210, NUP214, NUP35, NUP42, NUP50, NUP88, NUP93, NUP98, NUSAP1, NVL, OCIAD1, OGA, OGFR, ORC2, ORC3, OSBP, OSBPL10, OSBPL11, OSBPL3, OSBPL8, OSTF1, OTUD4, OTUD5, OXCT1, OXSR1, PA2G4, PABIR1, PABIR2, PABPC1, PABPN1, PACS1, PACSIN3, PAF1, PAICS, PAK1IP1, PAK2, PAK4, PALLD, PALM, PALM2AKAP2, PALMD, PALS1, PANK2, PARD3, PARG, PARN, PARP1, PARP10, PATJ, PAWR, PAXX, PBK, PBRM1, PBX2, PBXIP1, PCBP1, PCBP2, PCDH7, PCF11, PCM1, PCNP, PCNT, PCYT1A, PDAP1, PDCD2L, PDCD4, PDE12, PDE4D, PDLIM1, PDLIM2, PDLIM5, PDS5A, PDS5B, PDXDC1, PDZD8, PEA15, PEAK1, PEBP1, PELP1, PEX14, PEX16, PEX19, PFDN5, PFKFB2, PFKP, PGAM1, PGK1, PGM1, PGM2, PGM2L1, PGRMC1, PGRMC2, PHACTR4, PHC3, PHF1, PHF12, PHF14, PHF20, PHF3, PHF6, PHIP, PHKA2, PHLDA2, PHLDB1, PHLDB2, PHRF1, PI4K2A, PI4KA, PI4KB, PIAS1, PIEZO1, PIEZO2, PIK3C2A, PIKFYVE, PIN1, PJA2, PKM, PKN1, PKN2, PKP2, PKP3, PKP4, PLA2G4A, PLAA, PLCG1, PLCL2, PLEC, PLEKHG3, PLK1, PMS2, PNISR, PNKP, PNN, PNPLA6, PNPO, PODXL, PODXL2, POGZ, POLA1, POLA2, POLD2, POLD3, POLR1F, POLR1G, POP1, POU2F1, PPA2, PPAN, PPFIA1, PPFIBP1, PPHLN1, PPIG, PPIL1, PPIL4, PPIP5K1, PPIP5K2, PPM1H, PPME1, PPP1CA, PPP1CB, PPP1R10, PPP1R12A, PPP1R13L, PPP1R14B, PPP1R18, PPP1R35, PPP1R7, PPP1R8, PPP1R9A, PPP2R5D, PPP4R2, PPP4R3A, PPP6R1, PPP6R2, PPP6R3, PRC1, PRCC, PRDX1, PRIM2, PRKAA1, PRKAB1, PRKAB2, PRKAR1A, PRKAR1B, PRKAR2A, PRKCA, PRKCD, PRKDC, PRKRA, PROSER2, PRP4K, PRPF3, PRPF38B, PRPF40A, PRPSAP1, PRPSAP2, PRR11, PRRC2A, PRRC2B, PRRC2C, PSEN1, PSIP1, PSMA1, PSMA3, PSMA5, PSMB10, PSMD1, PSMD2, PSMF1, PSRC1, PTBP1, PTDSS1, PTDSS2, PTK2, PTPN1, PTPN12, PTPN2, PTPN9, PTRH2, PTS, PUF60, PUM1, PUM2, PWP1, PXDC1, PXN, PYCR2, PYGO2, PYM1, QSER1, R3HDM1, RAB11FIP1, RAB11FIP5, RAB12, RAB20, RAB31, RAB3IL1, RAB43, RAB6A, RAB8A, RAB9A, RACGAP1, RACK1, RAD18, RAD23B, RAD51AP1, RAF1, RAI1, RALGAPB, RALY, RAN, RANBP1, RANBP2, RANBP3, RAP1GAP, RAP1GAP2, RAPH1, RARS1, RASAL2, RAVER1, RB1, RB1CC1, RBBP6, RBBP7, RBM10, RBM12B, RBM14, RBM15, RBM15B, RBM17, RBM23, RBM25, RBM26, RBM33, RBM34, RBM39, RBM4, RBM45, RBM4B, RBM5, RBM6, RBM7, RBM8A, RBMS2, RBMX2, RCC1, RCOR1, RECQL, REEP4, RELCH, REPIN1, REPS1, RER1, RERE, REXO4, RFC3, RHBDF2, RIC8A, RIF1, RILPL1, RIN1, RING1, RIOK1, RIOX1, RIPK1, RIPOR1, RMDN3, RMI1, RMP64, RNF213, RNF214, RNF4, RNH1, ROBO1, ROCK2, ROR2, RPA1, RPAP1, RPL12, RPL14, RPL18, RPL18A, RPL29, RPL32, RPL4, RPLP2, RPP30, RPRD1B, RPRD2, RPS2, RPS3, RPS3A, RPS6, RPS6KA1, RPS6KA3, RPS6KB1, RPTOR, RPUSD2, RRAS2, RRBP1, RREB1, RRM1, RRM2, RRP1, RRP15, RRP1B, RRP7A, RRP8, RSBN1, RSBN1L, RSF1, RSL1D1, RSRC2, RTEL1, RTF1, RUBCN, RYBP, S100A11, SACK1G, SACK1H, SAFB, SAFB2, SAMD1, SAP130, SAP30BP, SAR1A, SART1, SASS6, SBNO1, SCAF1, SCAF11, SCAF4, SCAF8, SCFD1, SCML2, SCNM1, SCRIB, SCYL2, SDAD1, SDE2, SEC13, SEC16A, SEC22B, SEC23IP, SEC24C, SEC31A, SEC61B, SENP3, SERBP1, SETD1A, SETD2, SETDB1, SETX, SF1, SF3A1, SF3B1, SF3B2, SF3B3, SFPQ, SFR1, SGTA, SH2D4A, SH3BP5, SH3BP5L, SH3KBP1, SH3PXD2A, SH3PXD2B, SHARPIN, SHTN1, SIN3A, SIPA1, SIRT1, SKA3, SKIC2, SLAIN2, SLC12A4, SLC12A6, SLC16A1, SLC16A3, SLC1A3, SLC20A1, SLC29A2, SLC30A1, SLC35B2, SLC38A7, SLC43A3, SLC46A1, SLC4A1AP, SLC4A7, SLC6A9, SLC7A5, SLC9A1, SLCO4A1, SLK, SLTM, SLU7, SMAD2, SMAD3, SMARCA2, SMARCA4, SMARCA5, SMARCAL1, SMARCC1, SMARCC2, SMARCD2, SMC1A, SMC4, SMG1, SMN1, SMNDC1, SMPD4, SMTN, SNAP23, SNAPC4, SNAPIN, SND1, SNIP1, SNRNP200, SNRNP70, SNRPA1, SNRPC, SNTB1, SNTB2, SNUPN, SNW1, SNX1, SNX12, SNX17, SNX27, SNX3, SNX30, SNX4, SON, SORBS1, SORBS2, SORBS3, SORT1, SP100, SPAG5, SPAG7, SPAG9, SPART, SPECC1, SPECC1L, SPEN, SPHK2, SPIN1, SPTAN1, SPTBN1, SPTBN2, SQSTM1, SRA1, SRCAP, SREK1, SREK1IP1, SRF, SRFBP1, SRGAP1, SRPK1, SRPK2, SRRM1, SRRM2, SRRT, SRSF1, SRSF10, SRSF11, SRSF5, SRSF6, SRSF8, SRSF9, SSB, SSR1, SSRP1, SSX2IP, STAG2, STAM, STAMBPL1, STAT3, STAU2, STIM1, STIP1, STK10, STK26, STK3, STMN1, STRAP, STRIP1, STRN4, STT3B, STUB1, STX4, SUB1, SUGT1, SUPT16H, SUPT5H, SUPT6H, SURF2, SURF6, SUV39H1, SUZ12, SVIL, SYAP1, SYMPK, SYNE2, SYNJ1, SYNPO, SYNRG, SYVN1, SZRD1, TAB2, TAB3, TACC2, TACC3, TAF15, TAF1C, TAF2, TAF7, TAF8, TAF9, TANC1, TANC2, TANK, TAOK1, TAOK3, TARS1, TASOR, TASOR2, TAX1BP3, TBC1D10A, TBC1D15, TBC1D23, TBC1D25, TBC1D9B, TBCC, TCEA1, TCEAL4, TCERG1, TCF20, TCF3, TCOF1, TCP1, TEPSIN, TERF2, TERF2IP, TET2, TEX2, TFDP1, TFG, TFIP11, TFRC, TGOLN2, THOC1, THOC2, THOC5, THRAP3, THUMPD1, TIAL1, TICRR, TIMELESS, TJAP1, TJP1, TJP2, TJP3, TK1, TKT, TLE3, TLK2, TLN1, TLN2, TMCO1, TMEM209, TMEM245, TMOD3, TMPO, TMSB4X, TMUB1, TMX1, TNK1, TNRC18, TNRC6B, TNS3, TOE1, TOM1, TOM1L1, TOMM22, TOMM70, TONSL, TOP2A, TOP2B, TOPBP1, TOR1AIP1, TOR1AIP2, TP53BP1, TPD52L2, TPI1, TPR, TPX2, TRA2A, TRA2B, TRAFD1, TRAM1, TRAPPC14, TRAPPC8, TRAPPC9, TREX1, TRIM24, TRIM25, TRIM27, TRIM28, TRIM3, TRIM32, TRIM33, TRIM47, TRIM56, TRIOBP, TRIP10, TRIP11, TRIP13, TRIT1, TRMT1L, TROAP, TRPS1, TRPT1, TRRAP, TSC1, TSC2, TSNAX, TSSC4, TTC33, TTC7A, TTF2, TTK, TTLL12, TTYH3, TUBA4A, TUT7, TWF1, TXLNA, TXLNG, TXNDC9, U2AF2, U2SURP, UBA1, UBAP2, UBAP2L, UBE2J1, UBE2K, UBE2O, UBE3B, UBE4B, UBR1, UBR4, UBR5, UBXN7, UCK1, UCKL1, UFD1, UHRF1, UIMC1, UMPS, UNG, UNKL, USP1, USP10, USP15, USP16, USP20, USP24, USP36, USP39, USP42, USP47, USP5, USP6NL, USP7, USP8, USP9X, UTP14A, UTP18, UTRN, VAC14, VCL, VDAC1, VDAC2, VGLL4, VIM, VIRMA, VPS13D, VPS26A, VPS37A, VPS50, VRK2, WAC, WAPL, WBP11, WDCP, WDHD1, WDR11, WDR26, WDR43, WDR44, WDR59, WDR62, WDR7, WDR70, WDR74, WDR75, WIPF2, WIPI2, WIZ, WNK1, WRAP53, WRN, WRNIP1, WTAP, WWC1, WWC2, WWP2, WWTR1, XIAP, XPO1, XPO4, XRCC1, XRCC6, XRN2, YAF2, YAP1, YBX1, YEATS2, YKT6, YLPM1, YRDC, YTHDC1, YTHDC2, YTHDF1, YTHDF2, YWHAE, YY1, ZBTB21, ZBTB7A, ZC2HC1A, ZC3H11A, ZC3H13, ZC3H14, ZC3H18, ZC3H4, ZC3H8, ZC3HAV1, ZC3HC1, ZCCHC7, ZCCHC8, ZDHHC5, ZEB1, ZFYVE16, ZFYVE19, ZFYVE26, ZFYVE9, ZKSCAN1, ZKSCAN8, ZMYM2, ZMYM3, ZMYM4, ZMYND8, ZNF106, ZNF148, ZNF185, ZNF217, ZNF24, ZNF263, ZNF280C, ZNF318, ZNF326, ZNF384, ZNF579, ZNF592, ZNF609, ZNF629, ZNF638, ZNF639, ZNF644, ZNF687, ZNF768, ZNF787, ZNHIT2, ZNHIT6, ZNRF2, ZRANB2, ZSCAN20, ZW10, ZYX, ZZEF1
